Source: Rummagene, which extracts columns of genes from supplementary tables. Genes are given as human symbols even where the study used another organism, and not in the table's order.

Genes (10): ATP5PF, F10, F11, F12, F2, F3, F5, F7, F8, F9
Column: INNM_19_2359364.nxml-Table_2-A_Experimental_runs_independent_variables_and_measured_responses_of_the_D-optimal_design_of_PNL-loaded_Ols

Paper: PMC11318686
